Paper: PMC11850228
Source: Rummagene, which extracts columns of genes from supplementary tables. Genes are given as human symbols even where the study used another organism, and not in the table's order.

Column: gkaf124_supplemental_file.pdf-4-INTERACTING_PROTEIN
Genes (21): ALG1 CCR4 CUX1 LILRA2 LSM2 LSM4 LSM7 LSM8 MSL1 NAB2 NCBP2 NTSR2 PRPF19 PRPF3 PRPF31 SF3A1 SF3A2 SLC25A33 SNRNP200 TXNL4A XPO1
